Paper: PMC13752213
Source: Rummagene, which extracts columns of genes from supplementary tables. Genes are given as human symbols even where the study used another organism, and not in the table's order.

Column: v1.xml-Table_3-Gene
Genes (14): CD8A CMC1 COL6A2 CST7 GNLY GZMB GZMH KIR2DL3 KIR3DL2 KLRB1 KLRD1 KLRK1 NKG7 ZEB2
